Paper: PMC5603577
Gene lists read by software from the paper's tables and supplementary files (Rummagene). Names were converted to human gene symbols, whatever the organism studied; row order is not kept.

Column: 41598_2017_11379_MOESM1_ESM.docx-0-Gene
Caption: and 1.2% Ca were 103 (58 upregulated, 39 downregulated, and six infinite value) (Table **S2**)  Supplementary Figure and Table
Genes (8): FABP4, LECT2, ADAMTS8, HPX, KLF2, NUP210, AP3S2, GAPDH

Column: 41598_2017_11379_MOESM1_ESM.docx-1-Gene
Caption: and 1.2% Ca were 103 (58 upregulated, 39 downregulated, and six infinite value) (Table **S2**)  Supplementary Figure and Table
Genes (142): NCAPG, PLK4, DLGAP5, OTUD1, ADCY7, SLCO2A1, INCENP, CXCL12, SLC1A6, MKI67, FAM43A, KPNA2, MGAT5B, DRP2, RPS29, DPP6, WNK4, TAP2, SH3GLB2, XDH, NFKBIZ, ADRB1, NUF2, GABRA1, COL15A1, TSPO2, HMGA2, RNASET2, PLPP4, EIF2AK2, TRANK1, COL8A1, NDNF, LGALS1, PARP9, GSTA3, UHRF1, CENPW, ODAD2, NPTX2, CSF3R, KIF4A, ANLN, PTGDS, TF, MGST2, GAD2, CCNB2, PPDPF, NUP98, MUC13, FBLN2, LECT2, POLQ, PDK4, NUP210, LPL, FABP7, ALPK2, IL22RA2, KLF2, UPK1B, NCAPG2, HMGA1, MGST1, KIF23, SERPINB10, VCAN, BRCA1, EGR1, SIK1, MCL1, TLR3, SPOCK3, F13A1, HPX, ATP8A2, TPX2, CDCA8, APOLD1, CHAC1, ZC3HAV1, ST8SIA6, KIF15, RACGAP1, EPSTI1, SPI1, FCGBP, PLEKHS1, PRNP, RELN, STMN1, CCL20, TPH1, CENPF, IL2RG, SPON2, SAMD12, LY86, CMPK2, LRRC8A, PSCA, RGS9BP, ASPM, DCSTAMP, CIT, HELZ2, MECR, MYO1F, APLNR, LMNB2, PYURF, FER1L6, NAALAD2, LDHA, PDE1C, TLR7, PIGR, KNL1, NDC80, FNDC1, C1S, CDH10, CAPN3, RSAD2, MFAP5, PRCP, CD180, SMC2, CCDC102B, R3HDM4, CENPE, FOS, BUB1, SMOC2, DOCK2, RRM2, IFI30, TOP2A, TGM3, CDK1, ATF3

Column: 41598_2017_11379_MOESM1_ESM.docx-2-Gene_symbol
Caption: and 1.2% Ca were 103 (58 upregulated, 39 downregulated, and six infinite value) (Table **S2**)  Supplementary Figure and Table
Genes (9): ADAMTS8, NUP210, LECT2, PGAP6, HPX, FABP4, AP3S2, PGC, KLF2
